Paper: PMC6203279
Source: Rummagene, which extracts columns of genes from supplementary tables. Genes are given as human symbols even where the study used another organism, and not in the table's order.

Column: 13059_2018_1558_MOESM1_ESM.xlsx-Table_S1-Unnamed_1
Caption: ChIP-seq profiles for a total of 37 transcription factors in human lymphoblastoid cells (GM**1**)  Table S1. Sources for TF binding data. Table S2. Co-localization of lymphoblastoid TF pairs. Table S3. Heterotypic co-localization significance for lymphoblastoid TFs. Table S4. The most strongly co-localized mESC TF pairs. (XLSX 43 kb)
Genes (27): MEF2A, BATF, NRF1, NFKB1, JUND, NFYA, USF1, MAX, NFIC, STAT3, ETS1, MEF2C, PBX3, YY1, ATF3, SP1, EGR1, ATF2, PAX5, CEBPB, SRF, TBP, E2F4, GABPA, USF2, ELF1, NFYB

Column: 13059_2018_1558_MOESM1_ESM.xlsx-Table_S1-Unnamed_2
Genes (7): TCF12, NFATC1, ZEB1, ZNF143, TCF3, IKZF1, MAZ
